Paper: PMC10979865 (part 2 of 3)
Gene lists read by software from the paper's tables and supplementary files (Rummagene). Names were converted to human gene symbols, whatever the organism studied; row order is not kept.

Column: media-1.xlsx-2b-Supplementary_Information_Table_2_CIBERSORTx_analysis_of_cardiomyocyte-specific_differentially_expressed_genes_in_engineered_cardiac_tissues_treated_with_Myo_SD_IgG
Genes (1811): PALLD RIMS2 STRADB KCNC1 KRTAP5-6 KIAA0040 OTULINL NDUFB8 GPX1 CCDC169 CHD6 TMEM253 MED10 BTN2A1 ZNF526 ARRB1 C11orf24 GALK2 PRDM1 DNAAF3 ZDHHC14 MEAK7 ANKRD34B PPT2 KCNK6 PRKAB1 KCNIP3 AXIN1 DMWD DIAPH1 AASDH LZTS2 TFB1M URB1 TEX38 FMNL1 RNF216 ZIC4 PPP1R27 ZMIZ2 ZNF177 PCYT2 TREH MEN1 TARS2 RBP4 ZNF491 SIRPA NSUN4 STAC TNNI2 OPTN KLHL24 NDUFV1 SLC30A1 HBEGF ST3GAL3 GCM1 ACADS ATOH7 USP31 FAM241B TMEM198 ADAM19 SLC22A13 WDR83 POPDC2 ZNF774 CRYBA2 CPE ZNF567 FAM25G SLC25A45 KLHL38 SELENOO NDUFS2 ALKAL2 MVP RAI1 LSM10 TMBIM1 FMO4 MAGI1 OR1M1 GOLGA6L7 GDE1 GP1BA EEIG1 LRRIQ4 RETSAT WDR31 ASB1 PCCB ANKRD9 SPATA31G1 TSSK4 ITGB2 LAMP3 STOML1 POLR3K SFTPD RABAC1 PPP2R5B DNAJB1 RELA GPX6 TRIM28 ADAMTSL5 RIIAD1 GYS1 SLC16A5 ROBO4 SGTA ACTC1 ARPC1A CARM1 NME9 TUBB2A NPIPB4 KSR2 PES1 ABCB10 TLCD1 HPCAL4 SPMIP1 TUBB1 MDH1B NES ENTPD6 LZTS3 TBX10 UTP25 MAP4 S100A1 GNA12 PACS1 PDIA6 IMMT HNF4A MRPL23 DHFR RPH3A IL23R RAPH1 SGSM2 UBALD2 CIMAP1D EFHC2 PPM1E PHACTR4 PLOD3 CARS1 SLC38A8 LYRM4 PWWP2B ZFAT HID1 MAFK OR4M1 HACD1 ARHGAP1 TSPAN11 S100A10 IKBKB TMEM41A VCX CYP4F3 ZC3H3 RBPMS2 NEUROD2 RAB40C SLC9D1 MRPS14 CCDC50 BEX2 MMEL1 PIP4K2A H1-0 NSMF DDX24 PARP1 BAIAP2 MRPL28 PLCB3 JUP PASD1 NUP210 ZNF598 HSPD1 PLIN3 MAF1 TUBD1 GRIN1 ARHGEF33 CIMIP2A PSIP1 PPCS PCDHA13 PCSK7 HAGHL HOMER3 CEP76 EIF4H UBAC1 CSF3R KAT8 UPP1 B3GAT2 ZMAT1 CRYGS FBP2 CRYAB BTC DUSP1 NPB PLEK2 PEA15 SLC7A1 SNAPC2 OR8D2 GPR78 CMBL CYTH1 GZMK PXN CNOT12 CYSTM1 PTOV1 KIFC3 PCDHB1 FAM168B RAB4A ST3GAL1 DOC2A DHDH AK8 C11orf97 TM2D1 AUNIP MYADM HNRNPH1 HPS1 PPM1M SIN3B CCDC146 CSNK1D YBX3 SARDH ASPHD1 C6orf132 GOLGA8R NCS1 DAG1 TBX2 PTPRA CSAG3 DNAH5 ZNF414 C1GALT1C1 CHST11 FADS3 CLK2 GOLGA8O SPAG16 NFX1 TAFA4 BCAR1 THAP4 HDHD3 SMG5 SYT5 GSK3B POTEH USHBP1 ZNF358 OR1J1 RBBP4 ST8SIA1 POM121 AKAP8 SLC26A9 GPR18 ADARB1 FHIP1A CDC42SE1 GJD3 IDH3G FBXO2 POLR3D TCF3 NTSR1 ABL2 OR5T2 DNM2 ZDHHC9 ZPLD1 ZNF174 IKBKG CABP7 TMEM213 GPR75 SVOPL SLC25A23 CACTIN AKAP17A NUAK1 RNH1 FOXP2 VSIG10L2 DNAJC12 ARL9 SYNE4 PTP4A2 ADGRG5 PLXNB2 BMP3 RNASEH2C ING5 HPDL OR10H5 CADM4 TAS2R30 SPATA2L LYG1 ASAP1 NLRP2B MYO7A RREB1 KLHL34 ZYX DCLK1 VDAC1 PINK1 TMEM232 PCDHGA6 P2RY14 GANC TYSND1 RASAL3 ADPRH MAP3K9 STMND1 SSX4 IQUB CATSPER3 TMEM184B PGAP3 FAM174A INSC DSCC1 GFI1 LIMS1 FBXW4 PCDHGB6 FAM171B TECPR2 NKPD1 SNORC FKRP ABHD15 ABCF1 KLF8 RHOH MOGAT1 HNRNPLL C4BPA CYP27B1 RAVER1 NAB2 SCIMP FRMPD1 SH3BGR HAMP ZBTB22 TUFM CLEC16A CD226 PRR29 WIPF2 AMT FASTKD4 MCM3AP LDAF1 ZNG1B GATA6 PLXNA1 CDC20B VWA2 CEP135 WFDC10B HERC6 NAA80 NCAM1 FOXRED1 NDUFA10 ATXN1L CLEC14A SCGB2B2 TGFB1I1 ZBTB7B RPL8 IGFL3 GPAT4 ZNF213 BMP2 SZRD1 TADA3 FAM216B PLA2G2C CLASRP CFAP251 RAB19 ANKRD35 NSUN5 DHX8 FCAR ZFP92 GPATCH4 DNAI7 SDR42E2 UNC13D FHIP1B PIGT ALDH3A2 IZUMO2 ZNF157 DCP1A NXN AQP3 MRPL53 ARHGDIA MMAB SRC GATAD2A DBN1 FAM161A SLC25A41 STK38 MYO5B TRMT44 RAB26 ATP5F1B DESI1 ABCC12 ATP6V0B CHGA NKAIN2 FUZ MTMR3 ENDOD1 HEPHL1 GALK1 TMEM223 SEMG1 DNAH10 AGO2 TAF8 CXXC4 CEACAM3 GIMAP6 FAM151B GNAT2 PCP2 ZNF750 STARD10 UQCRC2 PMS2 STX11 P4HTM RHAG CEP112 ZNF609 DDX25 RCOR1 RBM15B RUBCN GDI2 ELMO1 PHOSPHO1 STK10 TM4SF20 COX5A CCL8 MAP3K3 BATF IL36R ETFA CNTLN C1orf162 SPRR2G ZNF610 TMED4 ELMOD1 NLK NRAP B3GALT1 OLFM3 INHBE ANKRD7 STX1A MOGS LRRC41 SELENOV WDR1 GJB3 HDAC11 S100A13 LPCAT4 ZFP36 AGA ST6GALNAC2 SPP2 SLAMF7 ILK CLIC3 OR2L2 CHERP ZNF90 CEP97 NUTM2E TRIM8 SLC25A44 PRELID3A MCCD1 C10orf95 PAQR4 OR5AN1 SEC14L5 ELAPOR1 CCDC85B R3HDM4 CXCR2 PITPNM2 DGKD DLG5 RBP3 CDKN1A GFY TRMU ZNF556 NPL SPRY1 KCNV1 GPR158 TRAPPC3L NCKAP1L CATSPER1 PCDH8 TEX264 SERPINF2 PHETA1 NUP93 MND1 YJU2B DMRTC2 ZNF697 EPN2 ITGAD LRRC15 ZSWIM4 GUCA1A USP20 MDGA1 ACSF2 SNX15 EHD1 PCNA CPA6 SHISAL2A BICD1 MLLT3 RPP14 LUZP1 CHGB INSIG1 GFI1B HBA1 ACP3 NEURL1 MICB HOXD11 CALU GRAP2 VAMP5 PRL ZSCAN1 RCAN3 SAMM50 BSG PDE6D CCDC24 OR7A17 GPR87 KHNYN PRRC2B CALHM3 HPX ACAD8 DACH1 FSTL4 BMERB1 SCAMP2 TMPPE DPP7 TRIM55 DENND1A ACOT4 KLK14 ZNF777 TMEM238 TMEM186 LEKR1 PLAAT5 ZNF676 CETP ASCC2 EGLN2 DRC4 PTPRD SLC41A3 MRTFA JPH1 POFUT3 PLAAT4 TRIM69 SMURF1 ZC3H7B GRAMD1A RD3 EMC9 PNMA1 MAP7D2 DLL4 KCNE1 CTDP1 TECRL STK40 FAM241A PDE8B VLDLR MCRIP2 CNKSR3 CIBAR2 UBE2F FRMD8 PPP3R1 SLC10A3 PRKACA SHB OPRL1 PPP1R15A CES2 COX6A1 MTRFR RASGEF1C C19orf81 TRPV2 SMDT1 CPLX1 BTBD9 POLE2 PIK3R6 JMJD6 MYCBP2 SSH3 MSRB3 UCK2 DUSP8 AP5B1 ARHGEF18 PHACTR1 PEAK3 NT5DC2 OR10G3 DUSP7 CLPS RAB11FIP1 TCTN1 TRAM1L1 CMTM3 TEAD3 KRTAP5-1 CHRND DKK4 FAIM2 ETFB ITGAL HMGN5 DNAJA4 PRIM2 DEFB136 MGAT2 MED22 LOC102723451 MTA3 SERPINB6 TEX101 FMN1 CRMP1 SHBG LAMB3 CCDC18 OBSL1 GGN WNT1 H1-2 FLVCR1 NUDT17 DUOXA1 HOXB7 TEX22 OR10K1 MYMK FXR2 AIMP2 OR2A7 HIVEP3 AIFM1 DEPDC4 SLC18A2 RRM1 FCGR2B ZNF696 MIEF2 CTF1 ERN2 TRIO MOB3A NAGPA TUBA4A PDE10A DDX53 TBX6 H2AC16 PROSER3 USP36 CCDC34 FANK1 DGCR6 RUNDC1 AMY1C DNASE1L1 IGSF6 BCHE SYT2 ARHGEF10L FAAH2 LRRC39 PSMD13 ST3GAL2 TBC1D25 ZBBX CYP7B1 SPATA6L NDST1 IL20RA ARAF ARHGAP35 EDF1 ZNF385C SPAG11B SAMD4B TMED3 KBTBD4 ARMH1 NTPCR CA14 C19orf38 WASHC1 CACNA2D4 HIP1R LOXHD1 TLN1 CRYBA1 PRIM1 CCDC88C ZNF730 UQCC2 PDHA1 DLL3 PIWIL2 ALKBH7 SLC35E4 FNDC4 LRRTM2 MRPL44 MRPL12 BTBD17 KRT5 MUS81 ROPN1B RAB6D TAF5 CALR3 FUT3 TUBA1C VPS37C SNRNP70 SYNM LETM2 GBA2 SSX4B RPRD2 BIN3 SCO1 FTCD PRCP FBXL14 CLMB PPP1R16A PFN4 IGHMBP2 GMEB2 CMTM4 DALRD3 AOC2 IKZF1 NUDT16L1 AIFM2 LOC102724023 HBQ1 STK35 GARIN1B ZNF230 TEX35 PPAN GTF2IRD2 ITIH1 SERPINA9 SLC16A14 SNX5 CT45A10 APOA5 FGFRL1 ANKS3 TMEM250 GPC2 H4C11 ACKR2 LOXL4 VSTM2A B4GALT2 THSD8 SNX22 TEX14 IGSF10 EDC4 MIDN DOK7 LRRC24 ZDHHC12 RMI2 PMPCA LYSMD1 GPSM1 SMIM34 ZNHIT3 EHMT2 C2CD4D ZNF780B TTLL11 FCGR2A CAPN2 CFAP74 MSH4 CBX4 ORAI2 ROMO1 THAP7 FUCA1 IL10RB LRFN2 LHX8 PLBD1 LUC7L MRFAP1 TRIM44 GDI1 LRP2 ZNF749 LAGE3 TBR1 KLC1 RSAD1 MAPDA IFNW1 BRF1 MPZL2 DNAL4 RNF40 TLL2 BTK CD5 DMGDH CAMTA2 CNP CEP192 LRSAM1 SYNPO2L GRK2 NUTM2D ARSK RAB40A VTI1A MEIOSIN SIRT7 SRRM3 CCNA1 CLIP2 SRGAP3 MMP25 SNX32 PSMD9 TNIK AEN GJB6 ITGA2B WWC3 SMIM8 CFAP20 TDRD10 NME5 C6orf52 UXS1 LAMTOR5 MMS19 ALOXE3 RHOBTB3 SEC14L2 MTBP ACAA1 IFNE MTFR1L LHX6 OR2V2 PXK CDCA7L PLEKHM1 CCR3 SDC4 LRRC52 GGA3 PATL1 KATNIP OPA3 NFATC4 LAPTM4A RAB3IP VNN1 PCDHB2 HS6ST3 CCDC87 SPMIP8 PHKG1 ARHGEF25 OR2A5 PTH2R STON2 ANKRD55 MIER2 PLCXD2 SUPT4H1 ERICH2 MED28 ACOT12 CDK2AP2 GPC5 IGSF23 CFAP77 PCDH7 LTAP1 CSNK2A3 SUN3 PLA2G4F HSPB6 DEFB135 CDR2L FAHD2B JADE2 BTBD8 SRARP CDV3 DYNC1LI2 KLHL18 RNF5 TPRG1 TNS1 MRPL41 RPL27 CSRP1 LYL1 CLIC2 ZDHHC5 IZUMO1 TTC7B EFNB1 JOSD2 HOOK2 PLA2G2D ZKSCAN5 RAB11FIP5 KCNK3 GRAP NFKB2 SLC4A2 RAD9B TNFAIP1 TRIM3 FAAH SMIM1 KRABD3 IFI30 TSKS EYA3 GSTA4 ZNF669 ACOD1 HACD4 NDUFV3 NTRK1 CLDND2 PGAP6 HEXB SUN2 SSH2 RTL8B CLVS2 NR1H2 PDZD2 PRTFDC1 ABHD10 GAB2 PIK3C2G SLC45A2 RAB15 ABTB2 KRT19 BCL6B SMC2 MEIS3 SYTL1 DCTN1 RPLP1 RBL1 RLBP1 TMEM179 ITPKC FLNC CBARP SUMO4 FNDC11 GARIN5A TIMM23B IGF2BP1 CNPY1 HECTD3 DOK2 TACR3 KCNC4 CDC42EP1 TMX2 DLGAP4 DTX2 LRRC23 STRN4 MTERF4 SLC38A7 SLC5A2 CCM2L OXA1L ETV5 SDC3 NPEPL1 RUBCNL TMEM129 FABP2 TRIP10 S100Z CSDC2 N4BP2 MICALL1 POLM BRINP2 SMURF2 ST8SIA5 ATP5F1D CHST13 IL11 LARGE1 SLF1 HIGD1B CNR2 CRAT CORO7 CACUL1 GATA1 PLEKHD1 SLC25A25 GPA33 PALM2AKAP2 SCN1A LIX1 CYYR1 MRPS25 C12orf76 NOTO TMBIM6 TEX47 DOC2B HGS OPRD1 NDUFS6 HYKK OVCH1 DNER NOX1 ZMYND8 USP6 KISS1 GJD2 MAGIX PCDHGA8 REPS1 RPAP1 DUSP5 TGM2 RNF122 SIRT3 REEP2 NOP2 PIGV TMEM151A SMG9 ACOT1 TTC36 BRSK1 NIPSNAP3B OSTF1 RTP1 EMILIN2 SUSD1 POLN SGO2 HACD3 TMEM120A NCLN TMEM265 ANKRD65 CLBA1 PCDHGC5 GCC1 TRIT1 AFG3L2 CCDC171 SLC12A7 ALDH7A1 SYNGR3 PAX6 KCTD11 AMFR ZNF366 HAP1 NTF4 GRIN2D UNC45B SIGLEC1 EPHA2 SS18L2 PTCH2 MYOG ACSM2B RIPOR2 RNASE2 NOXRED1 CIBAR1 CD276 PCDHGA5 HTR4 CFAP299 COX17 CACNB1 HECW1 HIPK2 ATP1B1 CYP2J2 MSX1 TEFM SAXO6 GABRR2 SOFU1 FBXO6 CELF6 B3GAT1 MSH6 RSPH14 SPRED3 TXLNB ZNF738 INO80 COQ9 NUDCD3 MAB21L4 GAS7 CIROZ PTK2B SMC6 MRPL2 TMEM215 PAX1 GAS6 TEAD4 BOK TMEM205 CHMP4C TBC1D22B CCDC197 CTNS SPA17 OR52I1 PGP TMPRSS11A SIGIRR HS3ST5 KLHDC8A SZT2 PPP1R1A AMH SPATA25 PWP2 LKAAEAR1 FCRLA UGT2A1 PHPT1 AJUBA NUCB2 TSGA10 DNAJB5 TNK1 ANKRD39 CD84 ITGB3BP TDRD6 IER5 SLC22A17 COA4 RPS6KA1 GLA GRN MED15 ELL ZFYVE27 MDH1 NCOR2 ATP2B4 FAM110D TCERG1 PLAGL2 SHANK2 NT5C1B DPP9 SYT14 EPHB4 GLCE WFDC11 UBQLN4 KLK13 CHRNB1 SLC35F6 SPATA19 YIPF3 SPI1 SACK1G PML DAGLB NKX6-1 ZMYND12 CNTNAP5 CTIF PPP1R18 STKLD1 POLR2A ASB15 ETNPPL SCLT1 NR1I2 ITGB4 FCHSD1 KCNIP4 PLAC8 DUSP26 EPHA8 SMPD4 IRF6 BARX2 MAB21L3 C11orf52 IL12RB1 RPP30 TTBK1 RTN4 ATP5F1A FAM43A OR5K1 DCD SSUH2 ADAM22 OXNAD1 MED11 ACOT8 SERPIND1 SERPINB1 DGCR2 CACNA1B SREK1IP1 KIF7 DPF2 ACBD6 CHEK2 ZPR1 RTN1 DUSP3 COL17A1 SEC14L1 FAM133A TMEM185B GABRB2 HOXA10 NDUFAF5 CALML3 SH3BP4 RAB24 SUPT3H COX10 SRCAP KDM1A GPRIN1 GALNS IMPDH1 SCN4B TICAM1 EHBP1L1 VPREB3 SCART1 FZR1 ATP5MC3 MMAA GOLGA7B ITM2B H2BC11 ROR1 GNAZ CA3 BAG1 RUNDC3B SGK3 NT5C1A CCDC60 ITGA7 SACK1H RBM20 SEMA6B SH3GL1 ITGB7 IL5 ZNF835 DVL3 BCO1 STING1 WWC1 NUDT14 CCDC116 GBP7 PLXNB3 TBC1D10B ECH1 TIMM21 CELSR3 DENND5A RIT2 SUPT20HL2 CBY1 FGGY CAMK2N1 LDLRAP1 GPC1 TMEM106A PVR EZR SLC22A9 PCBP4 KCNAB2 RELT RLN2 MON1B RPA3 TTN HAGH NUDT6 EPHB2 CHRNB3 OR4E2 LRRC3 IRX4 OR10A3 OMA1 PARD3 CTSL NLGN3 COMTD1 RIMS4 GABRR1 GPR3 MRM3 FAM181B SLC5A7 ATP2A3 SPTB CAMKK1 ENDOG NACC2 MAP4K4 CDK12 BLOC1S3 VARS1 ZCWPW2 NOB1 HSF1 DUSP4 PDCD11 FLNB PTGES3L SLC16A13 CLCN6 LRRC25 FEM1A TUBA3E TRIM62 NXF1 ICAM2 OR8H2 KANSL3 TSC22D1 SHKBP1 SPNS3 FAM240B HBP1 ARL2 DCAF5 ATP6V0D1 YY1 EDAR ZP2 LRRC26 TRIM61 MYL3 RELN CDKL4 ASB2 PRSS21 VAC14 STRA6 PSMD7 LRCH4 ELOA2 HSPA1A PSMB10 SELENOS MBOAT1 IL4R UCK1 TREM1 XIRP1 MZT2A SBK3 MED9 CENPQ HPCAL1 TNFRSF1A ORC6 FOXL2 ADAP1 DNAJB13 PLAC1 TIMM17B FAM209A MOSPD3 DSN1 BAK1 FAXC PNPLA2 TUBB6 FTCDNL1 SPEF2 DUS3L CD53 REDIC1 APOB DDR1 NETO2 REXO5 SHH CC2D1B RIBC1 GLIPR1L2 EPS8L2 BEX5 PCSK4 DDRGK1 MAP1S CDH22 LARP6 LRRTM1 ZNF79 HADHA RAB41 SHCBP1L TIMCC ART5 ATP6AP2 ZMYM1 AAAS FOXE3 PRICKLE4 FSTL3 C9orf50 PROSER2 RASSF4 SUSD4 PRAC2 ZNF530 CHD5 KLHL21 SPRY4 CAT MPL ARTN PARVA TRIM35 RDH12 MPRIP TBX5 KRTAP5-8 UBE2Z EEF1A2 SELENOW PTTG1IP TRMT61A KRT18 DIPK2B DMPK SLC25A47 SHISA4 FBLL1 PLVAP CTAGE8 ZNF764 MICALL2 OOSP1 ZNG1A FAM234A TSC22D2 POLG2 CHRFAM7A KIAA0319 SOSTDC1 MUL1 SAXO2 STPG1 INPP5D DDX51 NOVA1 GNG3 SLC19A3 MPZ TSPAN18 RRP7A MICOS13 SLC12A4 CTNNBIP1 TP53I11 VPS18 SOWAHA PCED1A SPX SPINK4 TNFRSF11A ANGPTL5 ITPRIP CACNG4 CCDC86 SH3RF2 DCAF4L2 ATP5PB SERPINE3 ARID3C RAD9A TBC1D1 IMPG2 CACNA1S ULBP2 LRRC8E ARF6 SLCO4A1 DNAI1 CDKN2B TULP2 MCM3 LY6G6D MINDY1 DAPK3 RIPPLY2 BRPF1 RPS6KA4 DHX34 PRDX5 CAMLG CSRP3 TMTC4 AP5Z1 NPLOC4 LTO1 MISFA CARD11 FANCL PIGS PNLIP NEDD4L LRRN4 BAG3 B3GALT6 ZNF727 MDH2 MEIS2 GMNN HOXB2 NOXA1 GUCA1B SYPL2 NAAA CFAP221 ORC1 KLHDC3 TRIM2 MMP24 YIPF6 C9orf43 EFCAB11 FBXO36 HS3ST1 CARD14 UBIAD1 NPIPA2 MICU1 MAP3K6 GIT1 TMEM61 ISL2 CUX1 AGAP3 CD151 DCAKD FUT8 RBX1 GPR83 STN1 EBPL GBGT1 MRPS2 IGFLR1 MEGF8 FLII NAT9 RASGRP2 P3H2 EPHA4 PARP15 PRR15 ABCD1 PDCD2L NDUFV2 TRMT1 ACIN1 LOC107983987 ZNF853 JSRP1 PSG2 MEIOC FGF9 SLC12A5 GLOD4 GSC USP51 CACNG6 CIB2 WWOX HTR3B PDLIM1 CENPC LRRC43 ATP1B2 OTOG GFOD1 USP29 WDR20 AKAP4 COLQ TFE3 ANAPC11 NFIC ZNF664 OR8D1 THRA ATP2B2 DUSP15 HCST SCT TSPO2 ERC1 PSG5 SPEF1 GPT UBE2U PDCL ETV4 TPO ALG10 EXTL2 CAP2 DOLPP1 MGRN1 VCP CERS4 H2AC4 RAD51B CHP2 ARG1 MORN5 SMARCD1 GRK6 GMFG BEX3 CAMSAP3 CHRNA10 HSPA1B GDPD1 RPS15 NUP62CL ATPAF2 WNT5B GNG8 GRID2IP G6PC3 LIN28B GCNT7 B3GALT9 ARID1A SCARF2 MAP1B BCL2L15 PTPRN2 PYGB IFNLR1 VGF ZNF48 HRH4 RUFY4 CSRNP1 SYCE3 DLX4 GOT2 REM2 LINS1 DPYSL3 CKB ENTR1 ST8SIA2 MAD2L2 OR4F21 GIMAP4 CD72 GATA4 PPP1R3F ENAH RIMBP2 ZWILCH CCDC9B TAF5L TSPAN1 ACP5 GTPBP2 RGS14 PARP3 MFN2 GRIA1 ASB8 GPR17 GPR4 MIIP CSTB KRT8 ITPK1 SKAP1 NAV2 MYO1H KCNH8 MS4A4A PIM1 SLC25A11 NEU1 MYO18B IL36G

Column: media-1.xlsx-3a-Unnamed_2
Genes (413): CCDC14 MTFR1 SRCAP UBAP2L MS4A14 PCDHGB3 KCP LILRB1 SAMD4A ABI1 ICE1 TIAM2 GREB1L GPATCH8 FRRS1 BCL9 SPATC1 LRP2 PPIP5K2 TOM1L2 NBPF26 NBPF20 TCEAL6 RTL9 ZNF425 MIA2 NOTCH1 GAPVD1 SLC4A9 KLF6 ADGRL3 JAG2 TEX55 RBM20 UBQLN2 HRC TARS2 KLF15 SF3A1 AGTPBP1 GPR179 KIAA1549 DAZL THSD1 UNC79 CCNYL1 TMEM202 WWP1 RFX2 OXR1 KANK1 STON1 PLAGL1 BRCA1 FAM131A GYS2 BAZ2B NCK1 KANK3 INO80D MYT1 HMCN2 PRDM4 UTP15 CFHR1 NR3C2 AHNAK ZNF583 WWC1 EPB41L5 SLC41A3 AKNA SPTA1 CNOT4 EVI2B SRA1 MEOX1 RERE ATP7B COL13A1 IARS2 SELP NRXN2 KRTAP10-6 ATXN2 ZHX3 DTNB POM121C KIAA1671 OPN3 POGZ RAD18 PPP4R3B DICER1 RP1L1 ANKRD50 WHRN NBPF1 CCDC33 CEACAM5 CCDC6 RUNX1T1 HDAC9 THBD ABLIM2 COL12A1 LRRC66 ADAMTS10 RGS3 UBN1 MTO1 B4GALT6 LAMB1 ABI3BP GFM1 STAM2 ZNRF3 TAB1 FBN3 DRICH1 CYLC1 ZP1 NPAT ATP5MC2 SDHA LPA SH3RF2 NECAP1 OR52L1 MYC KANSL1L ONECUT2 CDH11 RUBCN SPMIP9 ZNF410 ZNF865 BOD1L1 INPP5D TPO ZCCHC2 MUC12 GAB1 FBLN5 EYA1 SHISA5 CDIP1 PDLIM5 BDP1 CEACAM8 DLK1 ANK2 CCN3 TTLL8 ZNF653 CDC37L1 TSC2 MUC20 ANO7 LEF1 SS18L1 SPATA31A3 ZBTB46 NFATC3 GLCCI1 CLDN18 DEUP1 ZFY CD177 POMT1 TP53BP2 LTBP2 PTCH1 LTBP4 VCP TLE2 TSNARE1 FAM193A PRLHR NFATC1 MUC17 SORBS1 STAB1 SYNE1 ATXN1L CDSN EPN1 FAS RAPGEF1 GAS7 COL22A1 ZNF114 VWC2 INPP5J ZFX TCF7L2 ADGRD1 CIRSR OR10H1 NUP214 TTN OPRD1 MGA TGFBR3 ZNF57 ESPN FYCO1 IGFN1 MEGF11 FBLN1 NCOA1 CAMTA1 FBN2 PRRC1 GREB1 TCEAL5 OBSCN MLH3 HECW1 JUNB EFHC1 IL4R ZC2HC1C TGM1 DOCK5 RBFOX2 LLGL1 MITF SUPT5H AMER1 LDLR PPP1R3A MUC4 OR1N2 CHDH ZMYM6 CR1L ACIN1 CABYR DLGAP2 PRMT2IP MEF2C FOXC2 SCHIP1 ARFGAP2 JAG1 EPHA2 RNF167 KRTAP10-10 MCM4 CPHXL DDI2 FBLIM1 ZNF831 MRM3 PCSK9 XKR8 ELF2 AHNAK2 ABTB2 MAGED2 C5AR1 LRRFIP2 AFDN KRTAP16-1 KRT36 FAT1 SHC1 TMEM94 FRYL TMEM268 LIMD1 PHRF1 RNF43 SHD EP400 PRR14L SOX5 PCSK5 SMARCE1 KIAA1217 CCNF MAMLD1 LAT GLIS1 ADORA2A IRF2BP2 ARHGEF12 NIBAN3 A1BG XIRP2 CACNA1D CTNND2 HECTD4 ATP2B2 CCT6B POU2F2 IRX2 SH3TC2 SDK1 LY75 ZFHX2 LAMC1 DISP2 HIPK3 TNFRSF1B MAGEE1 NBPF8 OCA2 NACAD ARPP21 MACF1 ADGRL1 RNF44 MNT QKI RPEL1 KCTD9 HEBP1 MCC HSPG2 NOBOX DNMT3B U2AF1 SCAPER CAMSAP1 CAMSAP3 VWA5A FGFR1 CALU PARD3 SIGLEC14 CUBN ACAN DACH2 CPXM2 TNRC6C RUSC1 NEUROG2 NRXN3 FOXK2 XIRP1 SH2D3C DMBT1 METAP2 ZNF554 FEZF1 SNRK ASPSCR1 TOX TENM1 ZNF746 OTOG NR3C1 SBNO2 SON GPRC5C TMPRSS3 PROB1 WDR90 SSTR1 MCM6 PLEKHB2 GOLGA3 SCLY NOTCH3 RAB11FIP4 BRD7 EPS15 ACCS MUC16 ADCY9 CRB1 ITGB1BP2 ESRRB EFEMP2 WTAP PXN PIANP FRAS1 FCGBP VWCE SYNM UNK TUBGCP4 RACGAP1 SLIT1 VWA3B MAGEA2 GORASP2 SHROOM3 OR2B8 NUAK1 POFUT4 FBXO40 UTP20 CRELD2 ITGB6 ZNF711 PIM3 PKP4 NOL4 MYB DCAF5 SMAP1 THSD4 ADCY5 GATAD2A HS1BP3 CASKIN2 FREM2 STRN4 BCL9L

Column: media-1.xlsx-3b-Unnamed_2
Genes (744): MPDZ SYDE2 POTEM EWSR1 SPAG9 INPP5D WDR45 PALM PVR SRCAP FIGLA RNF43 BORA DDX17 ZMAT4 CEBPZ DCC WNK3 HELB RAB35 LTBP3 TOX2 RGPD3 OPRD1 DMD BICD1 EVPL MIB1 KIF1B PARP4 RBM20 MUC4 NDRG4 MDM4 MLXIP ETV5 GATA5 DCUN1D4 MUC19 SVEP1 BAZ2B MUC12 RBPMS DSG1 PLAUR RIC3 AKAP6 CHD1 SSX3 UBE2F NPAS1 N4BP2 ATG2B ATF2 FURIN C2CD2 CUBN HLF DMTF1 NPLOC4 POLR2A UBXN7 CELF3 NBPF9 TEX14 ATL3 QSOX2 SS18L1 PGM1 HNF1A KAT6B NEK4 SCEL ZNF48 NETO1 VSIG1 ALPK2 LTN1 CRY1 NFAT5 ETV4 RAD9A ARNT2 DOK3 TANK ZBTB1 POLI ASXL2 CRTC1 TNK1 SPAG5 LIAT1 OFD1 XYLT2 SPON1 CMYA5 TOX3 DISP3 FAN1 ELF4 FOSB MYZAP CDK8 TBXT HSF2 TACC2 NUP88 EZH2 MAST2 FGD6 MTOR TEAD3 CCDC88A LMO7 DSCAM SAGE1 RSRC2 SNX11 EYA3 MAP4 F11R GP6 ZEB1 ZNF12 ESRRB KPRP UNC79 RBL2 EDC3 KRI1 OTUD4 IRS2 STMN4 STON1 MATN2 SMG6 FSCB TIAM2 JAZF1 SPEN SPIDR PRR5L MEPE CUX2 TANC1 GRK6 SDHA PARD3 SCTR SIRPA FMC1 TSKU DCAF5 CSPG5 CDK13 UIMC1 TLE2 RXRA YRDC AJAP1 TBPL2 DOK6 RBMS3 CEP97 FAT3 FOXP4 PCSK9 KRABD3 ATG13 QSER1 APC SKIC2 YLPM1 AAMP PDE4B ATF7IP NCOR2 TRPS1 RTN3 MEF2C PAX8 TIMD4 OTX1 DIP2C ALPK1 KIF24 SNRPA MEX3B LRP2 DDX46 BRWD1 TRMT1 GBP3 CABS1 TET2 HDAC2 ICE1 LDLR ZNRF2 WWC2 KLF3 LCOR STAB1 OR1D4 LYN IGFN1 PHF3 PI16 AMER1 TNXB FHOD3 KRT35 CALM1 KSR2 KMT2D ACSF2 CSPG4 CD320 PAX3 ELF1 MAP6 KIZ ZFY BAZ2A GLDC BMPR2 LMTK2 VLDLR GCNT3 MAP1A NDEL1 ERO1A AP1B1 SYNJ1 TRPM7 MATN3 SETD5 TENT2 NRCAM ANK2 MITF ALS2 TEN1 VAPA SMG7 USPL1 NPHS1 ARNT BRD1 NTNG2 CLBA1 CLIP3 NCOA3 TRAF3IP3 LAX1 MUC17 VWA3B SENP1 EMSY DBX1 PIAS4 VAV3 ACAT1 MECOM MYLK2 NFU1 SYNE1 MYOCD RAB3C CNN3 KHSRP WNK1 PEAK1 KDM7A EXPH5 BSN ZP4 SKIL STIM1 CPED1 DSG2 HSF1 OVOL2 ELP5 PKP4 NOVA1 TBX3 PCDH7 MYB NFE2 HEG1 BCOR SP140 SMAP1 CDK12 OSR2 MON1B FBLN1 CEP68 CANT1 SSX4 GIT1 LCA5 UBR4 MYLK ZNF76 MIA2 SEZ6 MDN1 RBBP5 GORAB RPE IHO1 LEF1 ATF7IP2 DYNC2H1 COL4A3 TTBK1 TNS3 PCLO TAOK2 SGSM1 BOP1 IRAG2 SETD2 POGZ MEGF6 MLST8 SDF2 CARM1 CHKB ZDBF2 IFT80 NIPBL PALS1 HSPB7 PARP1 ERCC4 MADD NPC2 GLI2 FBN3 CIC NXF1 GLI3 SOX11 TCF4 CLUL1 AKAP9 MKX CDON CNOT4 OBSCN PNISR EPS15 CCNB3 PCM1 ZFP69 LRP1B WDR55 LPA FGGY MEF2A MED13 RPRD2 USF1 FIZ1 NHS XIRP2 SCMH1 FCHO2 NLRC5 OTOG FAT4 BICC1 GLI1 UNKL PTPRS SNX27 COMP ERBIN FLNA ETFA MCRS1 LRP4 AMHR2 STAP2 ICE2 DSPP BRD9 FSHR ATG9B RUSC1 FANCM MUC5B THBS4 AJUBA CCNY WRN PANK4 CNTN5 NCOR1 SCYL3 ALG13 VCAN GRIK5 GCC2 CHD7 PARD3B HDAC9 TENM3 FBXO10 SYNE2 IFTAP AVL9 FBN1 LAMB1 PUM2 RARB GON4L CREB5 MYO7A POLR3C EBF3 ANK1 TNIP2 KMT2A BANP CD55 MYO19 ANK3 CLCN3 SPECC1L MACF1 NID2 WDR62 LRBA ENDOV EEF1D DVL3 OR4K2 TRIM24 NBPF3 PPM1M NEUROG2 SAMD7 MED1 KLF18 TRPM3 RBM10 MST1R CELF5 LY75 HECW2 U2SURP RC3H1 KDM4C PLPP3 SON MUC3A DEAF1 CDHR5 CLN3 TEX15 HTT STAB2 SYT3 CNTLN RAI2 BDP1 CPNE8 DYSF RBL1 FOXP2 FBLN2 PAX5 MED12 RNF6 NBPF6 TAF1 ACACA TRAT1 RTL9 KIF4A CBL LAMA4 MLH3 RBM26 XAB2 CIZ1 ISY1 CCDC7 CCNF ELL3 RNPC3 CD40LG EP400 ATXN2 BPTF PCBP2 RUNDC1 MED25 REL EDC4 P3H2 MBD5 KCNH1 HIF1A MYNN ASPM MFAP1 LZTS1 MTMR2 TBK1 NVL TRAK2 ERI2 PJA2 PIK3R2 MAML2 STOX1 TACO1 SLIT3 HEY2 FMN1 HELZ2 CLOCK CENPU KLF1 TCF20 NUP98 NCOA6 IQUB EDIL3 NPNT CENPE AGAP2 NBPF1 IQCC EEF1A1 BRCA1 NR3C1 PLB1 LAT2 A1BG TAP2 ZBTB2 HMCN2 DSG3 TFEC CD44 XBP1 WAC ELP1 REV1 FOXP3 RBBP8 DLX2 AGAP3 NSD1 ADCY8 TTK GLE1 ETS2 RUSC2 MUC22 LAT ABI1 RUFY4 MUC16 SP2 POTEB ADD2 JAM2 PCCA ARID2 ZHX2 E2F7 ALMS1 CAPSL RTN4 MLLT3 WDR20 ASPH ZFAT JADE2 MAGI1 CIRSR HAUS8 CHEK1 PHC1 PECAM1 ANO4 SUSD5 NRIP1 OBSL1 PLD2 PTPRC SNX5 CHD5 POLR3E ADRM1 GSE1 RAD21 MEIS1 CLIP1 FYCO1 PALB2 BTNL3 PODXL PEX19 WDR43 MAP1B MTMR3 OS9 TEKT2 TLE3 JPH1 GAB3 ICA1L TPP2 ZNF19 PPIP5K1 PACS1 RPA1 JAK2 PAMR1 BSDC1 LRWD1 ATP7B FOXK2 MCM3AP GLIS1 NCAN ZFX TSC1 TRIOBP FBLN5 EIF2D NSMF SDK1 IGFBP4 IDS VAX2 IP6K1 KANK3 FGD4 ZMYM4 BRIP1 SRF PPP1R13B PABPC1 LRP1 RHEX PYGO1 MYOM1 MTUS2 TDRP MPP7 L1CAM NRAP POC1A ENPP3 KCP CALR LTBP2 TLE5 LPIN1 TRAF3 MIER3 SMC3 CFDP1 GBP2 KMT2C IL4R BRAF NCOA1 ACER2 ANHX SPTBN1 CREM TRRAP WHRN UMAD1 GAB4 KCNJ6 APLF HCN1 TBX4 MLLT10 JAG1 GAGE7 AMBN HIPK2 NAV3 FYB1 MYH1 EPB42 ALCAM MBD1 EPHA2 HBS1L UBXN8 IRF6 PHC2 LPIN3 BCL9 CSTF1 PALMD EEA1 DAZ2 CLCN1 MCM6 NBPF8 MRTFA KRT38 RP1L1 RBM33 CRBN PLCB3 FHL3 MDGA1 PHIP DIP2A SYTL2 FCRL2 FBN2 DACT1 ZFHX4 CGB7 TSHZ3 CEP44 MROH7 POLDIP3 KIF27 SCAF8 IL37 FUT8 RAB31 WASF2 BCAR1 GBP1 P4HTM FCGBP

Column: media-1.xlsx-3c-Unnamed_2
Genes (1318): ABI1 TTC31 EYA4 CRAMP1 AUTS2 OR10Z1 MUC3A CFAP418 ATAD2B SUGP2 ZFPM2 PTGES3 SLA2 C22orf31 HERC2 PCDHGA4 LPA PPP1R7 CLCN2 ZMAT3 NPHP1 R3HCC1L LRRC53 ZNF469 CCDC15 FOXO1 BCAR1 SRGAP2 HAP1 LRP1 GLI3 CCDC141 ZNF19 TFEC GPS1 ATP6V1E1 CSTF1 VWDE EPC1 NBPF4 SPIRE2 PCDHGC4 POLR2F NUP133 NFRKB GJA10 TIAM2 YAP1 SPATA31H1 NOPCHAP1 ZXDC CFAP100 RGPD1 AKAP6 NUTM1 SPATA31A3 WDFY4 NAV1 PLEKHA7 MRM3 NHSL1 PTPRD ZGRF1 PUM1 CELF5 FLNC HYLS1 GLB1 KIAA0232 FBN3 EID1 ROBO2 ZNF518A DIP2A HOXA1 CPLANE1 CROCC2 EPRS1 YTHDF1 CCAR1 DCHS2 SOX6 DYNC1I2 OFD1 CIRSR MUC20 SMPD3 NFIC GRHL1 CPEB1 FLG SPEN PDE5A AFAP1L2 UIMC1 GRK6 STAB1 NBPF14 PRLR COL4A6 FGD4 ULK1 HAUS6 SYN1 MCF2L TIAM1 ZNF142 TEX13D HEG1 TCEAL1 ZNF358 CPNE4 PLEKHG3 LTF CAMSAP2 NCS1 CAMTA1 BAZ1A AKAP13 SDHA CPEB4 AKT1S1 CDK8 UHRF1 AHSA1 PLCB1 PCDHA10 DAZL HECTD4 LTN1 VSX1 CLCN4 DDX59 TLK1 PPP1R12A MYLK2 MARVELD2 ADAM10 CCDC110 RTN3 FBLN1 ITGB4 FOXJ3 OSR2 BLK ALPK1 CFDP1 CNKSR3 PTPRM RC3H1 GIT1 RPEL1 CHFR BSN SPIB NECTIN2 VWA3B PDPK1 IFFO1 PPIL1 MRPL49 PAPOLA HUWE1 IRF2BPL FGFRL1 SGCD TSPOAP1 TRIM9 SPATA31A6 RANBP9 PLEKHG6 SPEG PPP2R3A EPB41L3 PPP2R1B ZNF410 NR3C2 KLHL22 XPR1 MADD DBR1 PARD3 KIF7 ZFP69 GFRA2 MLLT10 CALD1 CD93 IFT74 DPYSL5 PCDHGC5 FCHSD1 DMD COL1A1 ZCCHC14 CLUL1 USP39 PHRF1 FBXL5 PRUNE2 LPIN1 TDRD12 TUBB6 KIAA1549L LOXHD1 SDC1 NCOA1 CSMD1 MBOAT4 MAP1B CASP8AP2 MAP1A CCER2 NOP2 TSC1 SPTAN1 MIB1 SPATA31C2 PUDP KPNA4 PAMR1 CGNL1 TFDP3 MAST4 MYCBP2 UCHL1 BST2 ETFB NRAP SHANK2 PTK7 AZI2 PCDHGB6 HHEX VWCE MMP19 IL4R SPATA31D1 ZNF280D GSPT2 KAT14 ADAMTS17 MUC17 THSD7A PSMC6 EFR3B CACNB1 MPDZ THBS4 PAPOLB CELSR3 ANKRD2 ARHGAP28 ZNF649 GOLGA5 GTF3C2 CNST PCK2 MAPK8IP2 IST1 USP17L15 CENPF NOTCH2 SUSD2 ARHGAP21 PARP4 MED1 NBEA TAF15 SNX18 FOXP1 CARMIL2 CT45A10 LONP1 NBPF26 FLT1 PIGC ANKRD12 DYSF PIM3 PARG SCYL2 ZNF608 ACLY SPOCK2 ATP10D PSMD2 SPATA31A1 BAHCC1 CCNB3 C4orf50 CSTF2T PGM3 SAXO2 ZC3H14 OTUD5 NOTCH2NLC NOTCH3 OBSCN CLCA1 TDRD6 ATXN2 TOGARAM1 GHR LAX1 ENAM CELF3 ZNF319 OVGP1 ASXL3 SNX19 VTN HERC4 RASSF9 MFAP1 TBC1D10B CCDC18 KIR2DL2 SALL3 RUBCN EHD4 ZBTB2 PPARGC1B PHF2 DIAPH1 PDE4C JAG1 KCNB1 TUBB3 FGD5 CHD8 SPOCD1 TSC2 POLDIP2 MAGI1 BSPRY LMX1A POU2F3 NSUN6 COL7A1 PLEKHA5 DSC3 ZBTB18 XPNPEP1 FURIN ZNF569 ANKRD26 PHACTR1 PLAAT5 JMJD1C NRCAM SYNJ1 MUC5B FBXL19 PCSK1 NRK ICE1 ZFAT SCN10A KIF13A PABPC1 MAP4K2 SAMD7 ZMYND11 PPP6R3 LAMA2 GOLGA4 DDIT4 ZC3H6 ZNF572 GREB1L DUSP12 SEC16A ERICH5 LTBR FRMD5 ATF7IP CES5A KANK4 SSBP3 GAB3 KIF4A USP54 ZNF395 TNK1 ADAMTS4 MAP4 HELQ DMBT1 ZNF687 DNAH12 TENM2 ZCCHC8 GLYCTK KNL1 FBRSL1 ABCC12 PRG3 NELFE ALMS1 RPSA RAG1 SH3BGRL3 GTF2H1 SAXO4 WASHC2C PCDH19 PADI1 ACMSD TFAP2A GOLGA6L10 RBL1 USP5 CREB1 PIGG MITF VCAN ADAMTS12 DNAJC14 DCAF5 ASCC2 ZNF212 MYNN C8orf34 FSHR FAM193B ATRX RTL9 AMDHD1 LAMB2 IDS OR1J2 HGF LILRB1 ACAP2 FCGBP SORL1 LONP2 RP1 ANKRD13C NUP54 SON C5AR1 L1CAM FNBP1 CXCR3 C2CD2 DNM1 RFX6 F13B CREB5 GPN1 PCNX2 ACSM2A FHL3 MUC16 LILRB5 PPARD FLNA NDRG4 PALM3 PITPNM2 CFAP43 ZNF333 ANK2 MALT1 RASEF NLGN4X ATMIN RLF SUPT5H PLAT NXF1 ACAA2 HAGHL ETS2 HS1BP3 NEK1 CKAP5 ARMCX5 ZMYND8 CA2 NSMAF KCNJ3 CRTC1 HEBP1 RHOG TRPS1 FIGLA APAF1 RALGAPA1 LRP6 APTX VCX3B VCPIP1 BMPR2 LTA4H TEX13C MEGF10 PTK2B SCTR PTPN13 MYB CHEK1 INO80 ACBD4 RIMS2 EYA3 MBD3 IKZF4 FRMPD1 C10orf71 CRYBG3 CRB1 USP32 POLG RAP1GAP2 POLR2C CRYBG2 ADAMTS15 ZNF488 TTC36 S100PBP CEP85L SEL1L CASS4 TRIM39 SERPINB3 CD44 SCAP HSPA4 NBPF19 HUNK FAM13C NWD2 PHF20 TNFRSF17 AHNAK SMARCA4 HPS5 ROCK2 UNC13A ZSCAN22 STOX1 PXN SH3KBP1 TNFRSF19 AHDC1 REV1 MXRA5 MUC12 HMCN1 PPM1E CHD5 RBBP6 MLXIP ZNF250 INPP5D TRIM66 NASP BRD8 BAZ2B SEPTIN4 HIVEP3 POGZ ADGRL3 C7orf57 C1orf94 MAK TOM1L2 SIPA1L1 HLF ZNF770 SLTM MEF2D ADCY9 SMARCC1 MUC22 STARD9 CABIN1 SORBS1 ADARB1 TNRC6C CREBRF HOXB1 TANC1 FHAD1 DDI2 SLAIN1 TAF1 ARHGEF10L DNAH8 ICA1L TGOLN2 POM121L2 OR6Q1 COL5A3 IL34 CDH16 LRP5 SAFB ECD SURF4 ZNF285 AHNAK2 POM121C ASXL1 MIER3 VIL1 MUC21 USP17L3 SORBS2 NTNG2 ARAP3 ESRRB UTRN GANC BRD7 SUSD4 GLS RORA C6orf52 PHLPP2 HBP1 POU2F1 MAGEC1 DAZ2 PLAAT2 MUC6 SHROOM2 PPP1R12B CD74 SNAI3 BCL2L14 PRMT2IP TSC22D2 CARF TPR NUP214 COL12A1 LTBP2 HNRNPH3 ZNF804B CDON ZNF805 CECR2 MGA INA RECK YIF1B MLST8 GSTCD SPATA31D3 C16orf82 NAIP ZSWIM8 CPLX2 ZBTB21 SLC8A1 UNC80 AFF2 P4HA1 NR4A1 ADAMTS16 SMOX DIP2C SYT3 STX7 POLR2M ZBTB11 TUT4 BBX SHMT2 ZNF70 FAM161A NDUFAF7 R3HDM1 FSIP2 TCF3 ARHGEF11 BANP LAMB1 FOSB CENPT NEUROG2 KMT2E ZNF711 ARHGAP11A MAP10 LAT CNTFR CITED1 PIK3R6 BMS1 LMTK2 WWC1 CACNA1F GAB4 STK39 MTR CNNM3 NOTCH1 C1orf21 MKI67 PHLDB2 ZKSCAN1 SLC39A10 AARS1 BDP1 PRDM16 MGAM2 AHCTF1 DAGLA PCLO EIF4G3 NCOA7 FAM193A CD320 NFE2L1 CHL1 ZNF655 MERTK MLH3 MTAP C7 CCDC138 NOTCH4 USF1 PRDM14 WTAP ABRA CIMIP1 TTLL2 NLRP4 ZNF830 SLC23A2 SYTL2 ARID2 EGF SZRD1 BNIP3L HCFC1 NCKAP5 STAT6 RAB11FIP4 PAPPA ATXN1 TLN1 WIPI2 ALS2 ZNF620 CDH18 DSG3 ITGA6 TNN ZNF750 ABLIM2 SF1 MYT1 PTPRZ1 ZNF691 FAM217A SOX5 BCAS3 FNIP1 HOMER2 ATG13 LRP1B FAM171B GNB1 MAP2 ZDBF2 PEX19 SMC5 C11orf24 SULT2B1 STARD4 PACSIN2 HSFX4 LIMK1 STK11IP ZNF345 SP7 RIN3 SLC4A3 ZPR1 ALDH4A1 STAC NFIX NCOR2 MAGI2 LEF1 TTLL4 SCAF1 WARS1 APH1A MAML1 CNPY2 AGBL3 PCNX1 EMSY PLXNA4 ANKRD11 FMC1 PRRC1 MCM6 NF1 PIK3R1 CACNA1G EP300 PIWIL2 KIAA1217 CD101 TAOK2 NACA RAPH1 MALRD1 ENTHD1 NHSL2 RESF1 SP140 DZIP3 CD14 EVPL ANKRD36 KCND2 CEP126 MKX MYH8 SPAG17 ZNF662 NR3C1 ATXN7L1 ERRFI1 PEG3 ERI2 FNDC8 B4GALT5 SERTAD4 MYH13 NRXN1 ALPK2 AXL ADAM29 NHS TNC LMO7 NBPF6 ZNF629 PTCD3 EZH2 APC SPATA31E1 KIAA0319L CAND1 MACF1 EPS15 UBQLN2 ZNF587 ZNF626 DYRK1A OS9 KCNQ2 OCA2 FAT4 TNRC6B CIZ1 CCDC57 SF3B1 ZFX DNAJC6 LRBA MAP2K1 PAX7 SHF FAT3 SYNM RANBP3 ELP5 UBAP2 OR1D4 ATP1B2 FREM3 FN1 ZNF699 NBPF8 TIGD7 ARHGAP35 ZBTB4 CDCA2 GLI2 SACK1G CALN1 MCM3 ARPP21 KSR2 CCDC88C TRIM41 DCTN4 MAGEB1 RTF1 RAD23A VARS2 TRIM37 ZFYVE9 NLRP13 PRDM2 HELZ2 ZNF135 ARHGAP32 STYXL2 RGPD2 VIM IGSF9B AFTPH NRG1 SAP130 IKZF1 TCEAL6 NBPF9 CRISPLD1 HSF2 WAPL PKP4 DNAH7 SNPH ACSM3 BARHL2 LCA5 SEC24C LRCH1 BCOR KRTAP10-9 PNLIPRP1 PLEKHB2 SMAP1 ZNF366 DNAH1 MDC1 COL11A1 CENPE AKAP12 SCN8A TAB2 ANKRD34B USP31 SS18L1 GIGYF2 TOX2 MYCBPAP GEMIN8 PPP1R17 RGS1 TLN2 DDX1 BRWD1 ANK3 WNK1 CCDC6 TMEM201 KIF20B MAGEB10 CORO1C WNK3 PRR5L EFCAB6 SSC5D CRY1 CACNA1E TNS4 RNF216 PJA2 NUMA1 PBRM1 LRTM3 CARMIL3 TTN NEDD4 SYT16 SLC13A5 REST ZNF83 GPATCH8 PRR14L UTP14A ZFHX3 LDB3 ZNF423 LRP12 EPB42 UBAP1 LRRC37A2 MBD3L1 LRRC37B CCT6B CLCN3 MACROD2 POLA1 KDM2B MIB2 LIAT1 RFX1 DMTF1 ZFPM1 KRI1 NEFM SGO2 LRRC8D HECTD1 TRIOBP NHLRC2 DCAF17 GDF2 PLIN4 RTEL1 NEK4 RXRA MYO9A UBR4 PAX8 CDC42 HIVEP1 SYT7 YLPM1 SLC4A1AP FCHSD2 ALDOB SHROOM4 TCF4 STAP1 CT45A8 KMT2A NFAT5 PSMD9 ESCO2 RBPMS MYH4 HSF1 SAP30BP IRS2 ASTN1 TRPM7 INCENP FGFR2 GDPD2 ABTB2 APBB1 MARK3 ADD2 ACAN EIF3A SLC4A4 CTAGE15 TBC1D24 ERBB3 SPHKAP TRAK2 BOD1L1 TRAIP APBB2 USF3 IGFBP1 AMOTL1 SORCS3 FOSL1 THBD HNF4A FMOD KCNA1 PCDHAC2 CSF2RB PER1 MON1B ETV4 RFX7 KANK1 EOMES CARD11 HOXA13 FBXO38 TAB3 ASAH2 FILIP1L FBXO7 CCN1 SSH2 TIMD4 DDIAS PPFIA2 NBPF20 PRICKLE2 MICAL3 ARHGEF15 FAM149B1 SUPT20H METTL13 ARHGEF28 TOPAZ1 SPRED2 C1orf87 ATP2A3 EP400 PRRC2C RBM12B THBS1 LZTS1 CDK13 MMADHC TOX3 ARHGAP33 IGSF10 ASB8 IFT57 CEP44 MUC19 MANSC1 PPP4R3A KCNJ2 IMPG2 CSRNP2 CLSTN3 DEPDC5 ZZZ3 ITGA5 ZNF883 PSMC4 KCNH1 MRTFB LUZP1 ARMC3 RANBP2 SIPA1L2 CRACD UBXN7 MYO15B SLITRK4 PCIF1 SPATA31F1 GCSH PTPRS AP2B1 ARHGAP44 NCOA3 CTNNB1 GTF2I RBM20 PRMT5 TRIM2 GTF2A1L HDX PIKFYVE NOL8 CEP350 YTHDF3 SETD1B DOT1L YME1L1 PDZD2 ZNF853 CCDC66 KIF1B PEAR1 REV3L ZNF646 KLF10 PRICKLE4 DSG2 NEFL HSPG2 GAB1 RAB11FIP3 SUSD1 AKAP9 SLK MARF1 PEAK1 MUC5AC ZFY TLE3 KAT6A AK5 PARP1 FOXJ1 PALM2AKAP2 MIER2 CEP164 ANGEL2 PVR PAPPA2 PPP1R9A NBPF10 DNAH11 RPRD2 PGM1 SPESP1 SCRIB PPP1R27 IRAG1 GAREM2 ANKRD17 PLAC1 KIAA0319 FZD3 EPS15L1 TEX14 ATF6 OSBP2 TCF20 VGLL4 GCFC2 NBPF3 UNC79 BRD10 MTERF4 GRIN3A CHTF18 CREM NSD1 WRN DUSP5 FCRL6 E2F7 BLTP1 GAS7 CHML FBN2 COL6A6 CHAMP1 TMOD4 PTPRJ ZNF586 NCOA6 KLK8 SNED1 GLCCI1 HJURP ZFP1 PRUNE1 HSPA6 NCOR1 KCNH7 DSG1 AFF4 CEACAM1 SHC3 KDM6A IQCE DOC2A JAKMIP2 PRDM15 GBP3 AGTPBP1 CLIP1 NBN GALNT7 SHISA9 HELZ KIF23 SMNDC1 F5 LRP2 HDAC9 PTGER2 ASPH ITSN2 TJP1 CBL MYOT POTEI AVEN SAFB2 BRSK1 PDHX HDAC7 RBMS3 HIF1A ASAP3 ADGRL1 POTEF DGCR6 PLAGL2 BPTF PLXDC1 PLAUR YJU2B ARHGEF2 RAPGEF6 CDH11 ARG2 EPB41L1 NES NUP210 ZNF532 PCBP2 CLEC16A CDK5RAP2 TBXT GAB2 SETX MCAM EEPD1 NID2 MKLN1 TOPBP1 SCUBE3 CAPRIN2 THNSL1 SMAP2 CMYA5 DMRT1 CDH23 STXBP5 MAGED2 ATP6V1H MTMR1 SASH1 RSPH4A TRIP12
